Gene lists read by software from the paper's tables and supplementary files (Rummagene). Names were converted to human gene symbols, whatever the organism studied; row order is not kept.

Genes (8): NRXN1, CNTNAP2, TRPC6, FMR1, MECP2, DISC1, CHD8, CACNA1C
Column: v1.xml-Table_1-Genomiclocus

Paper: PMC5295811
